Source: Rummagene, which extracts columns of genes from supplementary tables. Genes are given as human symbols even where the study used another organism, and not in the table's order.

Genes (16): C5, C1QB, C2, C5AR2, C1S, C1R, C6, C8B, C9, C1QA, C3, C8G, CD59, C7, C8A, C5AR1
Column: oncotarget-10-5703.nxml--IDENTIFIER
Caption: pancreatic cancer patients (GSE15471) [10]. 18 genes associated with the complement cascade were analyzed. **Table 1**  Analyses of differences in expressions in genes correlated to the complement cascadeSERPING1C1RC1SC1QBC1QAC2C3C5C5AR1C5AR2C6C7C8AC8GC8BC9CD59

Paper: PMC6779287
